Paper: PMC10521544
Source: Rummagene, which extracts columns of genes from supplementary tables. Genes are given as human symbols even where the study used another organism, and not in the table's order.

Column: 12935_2023_Article_3046.nxml--Protein
Caption: and the binding details of luteolin with these hub targets are shown in Table **1**  The Docking_energy of 8 hub targets and luteolinAKT1ALBCASP3IL6JUNSTAT3TNFVEGFA
Genes (8): VEGFA STAT3 IL6 TNF JUN AKT1 CASP3 ALB
